Paper: PMC6089985
Source: Rummagene, which extracts columns of genes from supplementary tables. Genes are given as human symbols even where the study used another organism, and not in the table's order.

Column: 41598_2018_30229_MOESM1_ESM.docx-0-Gene_symbol
Caption: tended to be proportional to the amount of cccDNA in NTLs (see Supplementary Fig. **S1a**)  Supplementary Information
Genes (5): AGMO, CRTC3, MRPS10, NFIB, STK11IP

Column: 41598_2018_30229_MOESM2_ESM.xlsx-Feuil1-Gene_symbol
Caption: expressions (n = 16) were significantly decreasing with age (Fig. 6a,b and Supplementary Table **S2**)  Supplementary_Table_S2_SREP-18-10360A
Genes (115): ADAR, ADARB1, ALKBH2, ALKBH3, APEX1, APEX2, APOBEC3A, APOBEC3B, APOBEC3D, APOBEC3F, APOBEC3G, APOBEC3H, ATM, ATR, BARD1, BLM, BRCA1, BRCA2, BRIP1, BST2, CFLAR, CHEK2, DDB1, DDB2, DDX3X, DDX3Y, ERCC1, ERCC2, ERCC3, ERCC4, ERCC6, ERCC8, EXO1, FEN1, HMGB1, IFI16, IFNG, IFNGR1, IFNGR2, IRF2, ISG15, KMT2C, LAMTOR5, LIG3, MGMT, MLH1, MLH3, MPG, MSH2, MSH3, MSH5, MSH6, MUTYH, MX1, NBN, NEIL1, NEIL2, NEIL3, NHEJ1, NUDT1, NUDT15, NUDT5, OGG1, PARP1, PAXIP1, PCNA, PML, PMS1, POLB, POLD1, POLE, POLH, POLI, POLK, POLQ, PTEN, RAD18, RAD23A, RAD50, RAD51, RAD51C, RAD52, REV1, REV3L, RIGI, RSF1, SAMHD1, SLC10A1, SMC5, SMC6, SON, SRPK1, STING1, TBK1, TDG, TDP2, TERT, TLR2, TLR3, TLR4, TLR7, TLR9, TP53, TREX1, TRIM22, TRIM28, TRIM41, UNG, URGCP, WRN, XPC, XRCC1, XRCC5, XRCC6, ZC3HAV1
